Paper: PMC5120489 (part 3 of 9)
Gene lists read by software from the paper's tables and supplementary files (Rummagene). Names were converted to human gene symbols, whatever the organism studied; row order is not kept.

Column: 12885_2016_2899_MOESM14_ESM.xlsx-PCF_Amp_Del-Unnamed_169
Genes (161): DYNLT5, AMY2A, JAK1, IL12RB2, MSH4, F3, GNG12, ST6GALNAC5, AK5, TLCD4, COL11A1, IL23R, GBP7, CCN1, BCL10, SPATA1, RWDD3, DBT, PTBP2, ADGRL2, DNASE2B, TRMT13, BARHL2, FPGT, SAMD13, CLCA1, ZRANB2, PDE4B, LRRC7, SLC71A1, TGFBR3, LMO4, HS2ST1, GLMN, SNX7, CDC7, LRRC8C, LRRC8D, AMY1B, FRRS1, CCDC18, FUBP1, RPE65, LRRC39, PLPPR5, LRRC8B, MCOLN2, EPHX4, RPL5, PTGER3, BCAR3, TNNI3K, TMED5, ODF2L, DNAJC6, LPAR3, SLC30A7, ZNHIT6, NEGR1, EXTL2, DNAJB4, MCOLN3, GADD45A, EVI5, SLC44A3, DEPDC1, DIPK1A, AMY1A, TYW3, NEXN, SGIP1, GNG5, MIGA1, FNBP1L, CRYZ, GBP3, DNAI3, C1orf141, DNAI4, ABCA4, USP33, ASB17, SSX2IP, ZZZ3, RNPC3, INSL5, SRSF11, VCAM1, LEPROT, IFI44, CNN3, DPH5, MIER1, SERBP1, GCLM, SYDE2, AGL, GBP5, C1orf52, CDC14A, BRDT, COL24A1, ABCD3, SH3GLB1, GBP2, ALG14, SLC35D1, GBP1, PLPPR4, AMY2B, CLCA2, GFI1, DDAH1, ACADM, RAVER2, TTLL7, CTH, PIGK, BTBD8, RPAP2, OLFM3, IFI44L, GTF2B, DIRAS3, PRKACB, PTGFR, RTCA, AMY1C, GPR88, CTBS, WLS, KYAT3, SASS6, ANKRD13C, DPYD, SLC35A3, DR1, GBP4, ERICH3, ST6GALNAC3, RABGGTB, LRRIQ3, SLC44A5, PKN2, CLCA4, ZNF644, C1orf146, DNTTIP2, GBP6, LHX8, LEPR, ARHGAP29, PALMD, ZNF326, RPF1, GIPC2, LRRC40, HFM1, PRMT6, MTF2, ADGRL4

Column: 12885_2016_2899_MOESM14_ESM.xlsx-PCF_Amp_Del-Unnamed_170
Genes (160): RWDD3, CACHD1, GCLM, PDE4B, COL24A1, MIGA1, DBT, CTH, DIRAS3, TRMT13, ZNF326, FNBP1L, SYDE2, HFM1, CRYZ, GBP6, SPATA1, ANKRD13C, EFCAB7, ST6GALNAC3, C1orf52, HS2ST1, DNASE2B, DOCK7, IL23R, CCN1, ZNHIT6, GBP1, C1orf146, ERICH3, ARHGAP29, F3, ZZZ3, DPYD, CTBS, CCDC18, PIGK, ZRANB2, DNTTIP2, GBP2, PRKACB, LRRC40, LEPROT, UBE2U, RPL5, DNAJB4, TGFBR3, MTF2, GLMN, KANK4, AGL, FOXD3, SAMD13, MCOLN3, ALG14, PKN2, SLC71A1, MSH4, LRRIQ3, SRSF11, KYAT3, GTF2B, GBP7, MIER1, SSX2IP, IFI44L, TMED5, MCOLN2, BCL10, BTBD8, TTLL7, TLCD4, FPGT, IL12RB2, PTBP2, DNAI4, NEGR1, TNNI3K, ODF2L, USP33, PLPPR5, ZNF644, CLCA1, RPF1, LRRC7, DYNLT5, PALMD, DNAJC6, L1TD1, SGIP1, ASB17, INSL5, EVI5, SLC35D1, SERBP1, DNAI3, ABCD3, GBP4, DEPDC1, IFI44, LRRC39, GNG12, JAK1, SLC44A5, DR1, DDAH1, SLC35A3, SH3GLB1, RAVER2, DIPK1A, GIPC2, BCAR3, NEXN, LPAR3, BRDT, CNN3, PGM1, GBP3, CDC7, PATJ, ABCA4, ADGRL2, ANGPTL3, USP1, GADD45A, CLCA4, ROR1, LMO4, FUBP1, GBP5, AK5, SLC44A3, WLS, RPE65, PTGER3, ATG4C, EPHX4, SNX7, TYW3, RPAP2, LRRC8C, LHX8, ADGRL4, CLCA2, ST6GALNAC5, ACADM, LEPR, PTGFR, PLPPR4, GNG5, SASS6, RABGGTB, GFI1, BARHL2, LRRC8B, LRRC8D, ITGB3BP, ALG6, C1orf141, FRRS1

Column: 12885_2016_2899_MOESM14_ESM.xlsx-PCF_Amp_Del-Unnamed_171
Genes (266): ATP5PB, GBP7, KCNA10, SLC16A4, ELAPOR1, DIPK1A, CLCA4, AMY1C, SNX7, AMY2A, CELSR2, LRRC7, ABCA4, CDC14A, SLC71A1, HFM1, MIER1, C1orf162, LRRIQ3, CNN3, RAP1A, WDR77, LRRC39, SYPL2, VAV3, GFI1, CDC7, CIMAP3, RPF1, C1orf141, CTH, STXBP3, GBP6, DBT, DDX20, DOCK7, SRSF11, CTBS, DAB1, ANKRD13C, STRIP1, DRAM2, PROK1, ALX3, TM2D1, PDE4B, RPAP2, TMED5, LRRC8D, EFCAB7, L1TD1, PRMT6, GNAI3, FGGY, ARHGAP29, GSTM4, AMY2B, GSTM2, USP1, RABGGTB, TACSTD2, ZNF326, PTGER3, DNAI3, DNAJB4, GCLM, PGM1, FNBP1L, MOV10, MYSM1, SORT1, SLC25A24, SYDE2, DNASE2B, PRKACB, EPHX4, DPYD, TMEM167B, SSX2IP, AMIGO1, ASB17, FUBP1, C8B, CHI3L2, EPS8L3, PRPF38B, DDAH1, PIGK, FOXD3, MCOLN3, RHOC, KYAT3, BARHL2, HS2ST1, ACADM, RBM15, CCN1, GADD45A, COL11A1, LRRC8B, PLPPR5, INSL5, IFI44, DYNLT5, AMPD2, ALG14, TAFA3, USP33, CACHD1, DR1, FNDC7, AK5, CLCC1, C8A, SLC6A17, KCNA3, LRRC40, CLCA2, CTTNBP2NL, CCDC18, DNTTIP2, RTCA, ADGRL4, SLC44A3, PSRC1, LPAR3, OMA1, ZZZ3, AHCYL1, IFI44L, RWDD3, GNG12, GBP2, FPGT, ITGB3BP, GIPC2, MTF2, NEGR1, KCNA2, AKNAD1, COL24A1, PRKAA2, CRYZ, LEPROT, AMY1B, DIRAS3, SPATA1, CYP2J2, WDR47, PTGFR, ATG4C, PPM1J, BCL10, MSH4, FRRS1, IL12RB2, BTBD8, NTNG1, ODF2L, DNAJC6, VCAM1, OLFM3, ZNHIT6, SAMD13, BCAR3, TRMT13, TTLL7, AGL, CD53, CAPZA1, WNT2B, UBL4B, SERBP1, TAF13, SLC35A3, ST6GALNAC3, C1orf146, IL23R, ZRANB2, GBP5, DEPDC1, ROR1, JAK1, ALG6, PKN2, WLS, EEIG2, KANK4, LRIF1, NFIA, ADGRL2, GBP4, UBE2U, F3, ST6GALNAC5, INKA2, ANGPTL3, PALMD, TGFBR3, PSMA5, ST7L, CLCA1, DENND2D, EVI5, LMO4, ATXN7L2, LAMTOR5, SLC35D1, SGIP1, CYB561D1, SLC30A7, SLC16A1, HENMT1, CHIA, LEPR, RPL5, CEPT1, HOOK1, TLCD4, GPSM2, LHX8, DPH5, FYB2, GNG5, C1orf52, CSF1, GBP3, PLPPR4, ZNF644, GSTM5, GBP1, TNNI3K, DNAI4, GSTM3, GTF2B, PLPP3, MCOLN2, GPR88, NEXN, ERICH3, EXTL2, SH3GLB1, SLC44A5, MIGA1, SASS6, ADORA3, GNAT2, JUN, ABCD3, OVGP1, PTBP2, GSTM1, RPE65, AMY1A, GLMN, TYW3, KCND3, MYBPHL, BRDT, RNPC3, KCNC4, C1orf87, PATJ, RAVER2, GPR61, LRRC8C

Column: 12885_2016_2899_MOESM14_ESM.xlsx-PCF_Amp_Del-Unnamed_172
Genes (157): MAB21L3, DENND2C, SLC35A3, PHGDH, VTCN1, C1orf162, DENND2D, ADORA3, CD58, WARS2, RBM15, SPAG17, CD53, ATP1A1, HIPK1, PTPN22, TAF13, PROK1, CSDE1, CAPZA1, MAGI3, BCAS2, CTTNBP2NL, PRMT6, SORT1, OLFM3, SYPL2, NHLH2, CDC14A, TAFA3, PSRC1, CIMAP3, SLC71A1, VAV3, UBL4B, SLC16A1, CD2, CYB561D1, MYBPHL, ZNF697, BCL2L15, CHI3L2, PHTF1, ATP5PB, SIKE1, DPH5, AHCYL1, MOV10, KCND3, PLPPR5, HENMT1, KCNC4, STXBP3, GNAT2, TRMT13, RSBN1, HSD3B1, GSTM1, SLC30A7, CLCC1, AMIGO1, TSPAN2, SLC16A4, STRIP1, VANGL1, TTF2, AKNAD1, TBX15, NRAS, CELSR2, EXTL2, AMPD2, RNPC3, NTNG1, AGL, GSTM3, GSTM5, RUMY2, PALMD, TRIM33, OVGP1, GPR88, GPR61, ALX3, PPM1J, PSMA5, ATXN7L2, SLC25A24, LAMTOR5, AMY1A, GDAP2, KCNA2, RAP1A, SASS6, NGF, DDX20, AP4B1, RHOC, SNX7, IGSF3, CHIA, SYCP1, GSTM2, CASQ2, DRAM2, REG4, DCLRE1B, VCAM1, DPYD, AMY1B, TENT5C, GNAI3, EEIG2, PTGFRN, WDR47, HAO2, GSTM4, RTCA, COL11A1, TSHB, CD101, WDR77, FNDC7, ST7L, HMGCS2, NOTCH2, ADAM30, LRRC39, PPIAL4A, SYT6, PLPPR4, AMY2A, DBT, WNT2B, KCNA3, PRPF38B, HSD3B2, INKA2, MAN1A2, OLFML3, SLC22A15, CSF1, AMY1C, TRIM45, LRIF1, KCNA10, LRIG2, AMY2B, FRRS1, ELAPOR1, AMPD1, SLC6A17, TMEM167B, CEPT1, GPSM2, EPS8L3, WDR3

Column: 12885_2016_2899_MOESM14_ESM.xlsx-PCF_Amp_Del-Unnamed_174
Genes (49): OR6K2, OR10K1, CD1D, FCRL4, OR6N1, CRP, IFI16, TAGLN2, FCRL5, ETV3, DUSP23, CADM3, AIM2, FCRL2, CD1B, OR10J5, PIGM, APCS, CD5L, VSIG8, KIRREL1, CD1E, FCER1A, OR10K2, CD1C, CD1A, OR6Y1, SLAMF8, OR10R2, OR10T2, FCRL6, SLAMF9, SPTA1, OR6K3, OR6K6, KCNJ10, OR10J1, PYHIN1, OR10X1, OR6N2, FCRL3, IGSF9, MNDA, ACKR1, OR10Z1, CFAP45, KCNJ9, IGSF8, FCRL1

Column: 12885_2016_2899_MOESM14_ESM.xlsx-PCF_Amp_Del-Unnamed_175; 12885_2016_2899_MOESM14_ESM.xlsx-CBS_Amp_Del-Unnamed_171
Genes (8): MPZL1, CREG1, CD247, RCSD1, MPC2, ADCY10, GPR161, DCAF6

Column: 12885_2016_2899_MOESM14_ESM.xlsx-PCF_Amp_Del-Unnamed_177
Genes (18): PLA2G4A, RGS2, ODR4, RGS21, GLRX2, RGS18, TPR, RO60, RGS13, CDC73, RGS1, PTGS2, PRG4, HMCN1, B3GALT2, UCHL5, BRINP3, PDC

Column: 12885_2016_2899_MOESM14_ESM.xlsx-PCF_Amp_Del-Unnamed_180
Genes (5): REG3A, REG1B, LRRTM4, REG1A, REG3G

Column: 12885_2016_2899_MOESM14_ESM.xlsx-PCF_Amp_Del-Unnamed_181; 12885_2016_2899_MOESM14_ESM.xlsx-CBS_Amp_Del-Unnamed_178
Genes (7): SOWAHC, LIMS3, RGPD6, RGPD5, SH3RF3, SEPTIN10, MALL

Column: 12885_2016_2899_MOESM14_ESM.xlsx-PCF_Amp_Del-Unnamed_183
Genes (319): DAPL1, CLASP1, HOXD12, ICOS, MYO3B, SFT2D3, GLI2, GAD1, ALS2, NAB1, GORASP2, GRB14, BMPR2, CERKL, NIF3L1, BBS5, RPRM, MZT2A, XIRP2, GULP1, DYNC1I2, HOXD3, MBD5, EPC2, NEUROD1, IFIH1, CCNT2, KCNJ3, NR4A2, BIN1, LNPK, MARCHF7, ACVR1C, SP3, NEB, QTMAN, PLEKHA3, CHN1, HOXD13, DNAJC10, GALNT5, HECW2, EN1, GTF3C3, GCA, CALCRL, UBXN4, WDR12, NIFK, COBLL1, DPP4, EVX2, TTN, FLACC1, ZC3H15, PKP4, ACVR2A, CACNB4, NRP2, HOXD1, SLC40A1, DARS1, B3GALT1, PHOSPHO2, BZW1, GPD2, HNRNPA3, RFTN2, PRKRA, DPP10, GPR39, ABCB11, UGGT1, ITGB6, ORMDL1, NFE2L2, NUP35, TTC21B, SCN9A, RAB3GAP1, CATSPERT, HAT1, RIF1, ITPRID2, STK39, CCDC93, KLHL41, TRAK2, PPIG, ORC4, FAM171B, ARHGAP15, CHRNA1, GYPC, PSMD14, LRP1B, LY75, OSGEPL1, METTL8, PRPF40A, AOX1, LYPD1, THSD7B, LIMS2, COL5A2, TSN, TMEM237, NOSTRIN, PLEKHB2, LCT, NCKAP1, VMA22, C1QL2, FAM117B, ARL6IP6, GPR17, STK17B, CASP8, NOP58, IFT70A, WDR33, RBM45, WIPF1, OSBPL6, MCM6, CTLA4, PROC, ORC2, TLK1, SCN2A, SLC39A10, HYCC2, CD302, NDUFB3, PLCL1, UBR3, RAPH1, CFC1, NABP1, CARF, GLS, SSB, CD28, GPR148, HOXD11, NXPH2, INSIG2, PPP1R1C, CFC1B, SCTR, BOLL, MAP3K2, CCDC148, CYP27C1, TMEM177, WDSUB1, BAZ2B, PTPN4, FRZB, UBE2E3, MPP4, CSRNP3, STEAP3, NMI, LYPD6, OLA1, MYO7B, RALB, ERCC3, SCN3A, RAPGEF4, RAB6C, SCN1A, TNFAIP6, DDX18, CYP20A1, CAVIN2, CFLAR, MAP3K20, TYW5, HOXD4, ASNSD1, SLC4A10, SUMO1, HSPD1, POTEF, ZEB2, METTL5, CCDC74B, SAP130, UPP2, DLX2, STAM2, PTPN18, ARL5A, DBI, FASTKD1, GALNT3, CERS6, ZNF804A, C2orf66, PDK1, TANC1, SLC38A11, TMEM37, SPC25, G6PC2, ACMSD, TMEM163, PGAP1, SLC25A12, HNMT, MAP3K19, SP5, HIBCH, STRADB, ARHGEF4, CYTIP, FMNL2, FIGN, ANKAR, IWS1, KIF5C, KLHL23, KYNU, HOXD8, NCKAP5, CDK15, FKBP7, ITGA4, AGPS, TFCP2L1, R3HDM1, ZSWIM2, GALNT13, COL3A1, DLX1, SF3B1, RBM43, TANK, HOXD10, POTEE, STAT4, LRP2, ITGAV, PARD3B, AMMECR1L, INHBB, COQ10B, AMER3, ERMN, CCDC74A, KCTD18, CFAP221, SPOPL, CASP10, ACVR1, MYO1B, TUBA3E, TBR1, ZRANB3, CLK1, SATB2, ITGA6, NBEAL1, SMPD4, DNAH7, ABI2, MZT2B, HSPE1, FAP, IMP4, RND3, CXCR4, CDCA7, CCDC141, MARS2, PLA2R1, TUBA3D, EPB41L5, METAP1D, SCRN3, MSTN, CYBRD1, SGO2, GCG, GPR155, ATP5MC3, TMEFF2, HOXD9, MMADHC, FZD7, MOB4, PDE1A, SESTD1, PJVK, MTX2, DHRS9, WDR75, SCN7A, PMS1, CNTNAP5, ANKRD44, TFPI, STAT1, KCNH7, RBMS1, DUSP19, DCAF17, POLR2D, MGAT5, HS6ST1, ZNF385B, INPP1, ICA1L, MARCO, ATF2, PDE11A, PPIL3

Column: 12885_2016_2899_MOESM14_ESM.xlsx-PCF_Amp_Del-Unnamed_184
Genes (268): FARP2, CRYGA, SP140, SP110, TM4SF20, ATG16L1, COPS7B, XRCC5, GPC1, PTH2R, DRC11, TMEM169, TRPM8, EPHA4, SLC4A3, MFF, EEF1B2, RAB17, TUBA4A, CREB1, MARCHF4, NDUFS1, ECEL1, ILKAP, DNER, ICOS, UGT1A10, MLPH, CARF, ARL4C, AP1S3, CASP10, VIL1, CNPPD1, IHH, ABCA12, CHRND, USP37, STK11IP, UGT1A8, FZD5, CHRNG, WDR12, CCNYL1, DOCK10, BCS1L, LRRFIP1, UBE2F, TNS1, UGT1A1, PDCD1, UGT1A6, PTPRN, TIGD1, RUFY4, IRS1, ZNF142, FLACC1, ANKMY1, MYL1, SLC16A14, CPS1, TRIP12, TMEM237, OR6B2, ASIC4, SPEG, SPP2, D2HGDH, CRYGC, ASB18, CATSPERT, MREG, PASK, IFT54, FN1, STRADB, NHEJ1, IGFBP2, TEX44, MOGAT1, RAMP1, ALPI, ACKR3, COPS9, ERBB4, SNED1, CTLA4, OR6B3, RNPEPL1, CAPN10, SNORC, MAP2, KLHL30, ACADL, NGEF, NEU2, BOK, NYAP2, SCG2, CYP27A1, ATG9A, ZDBF2, AQP12A, PAX3, LANCL1, HDLBP, PLEKHM3, PPP1R7, MTERF4, PARD3B, CRYBA2, GAL3ST2, DNPEP, NPPC, B3GNT7, INHA, RNF25, DAW1, PTMA, MDH1B, UGT1A3, KCNE4, FEV, AGAP1, USP40, DES, CYP20A1, COL4A4, MRPL44, GPR35, COL6A3, CASP8, COPS8, SUMO1, PER2, PNKD, ATIC, IKZF2, TRAK2, AGFG1, ACSL3, MPP4, CTDSP1, STK16, AAMP, GPR55, DNAJB2, RBM44, INPP5D, UGT1A5, DTYMK, KCNJ13, HTR2B, CUL3, METTL21A, TNP1, HES6, CMKLR2, ALS2, IDH1, SCLY, ASB1, ICA1L, IGFBP5, RPL37A, OTOS, HDAC4, ADAM23, ARPC2, CHPF, CXCR2, BMPR2, PID1, STK25, NUCLEOLIN, SPAG16, DGKD, STK36, ESPNL, DIS3L2, EFHD1, CAB39, THAP4, OBSL1, SMARCAL1, ALPP, ARMC9, EIF4E2, ING5, CCL20, ABI2, PLCD4, AGXT, KIF1A, UGT1A4, KANSL1L, DUSP28, RAPH1, RHBDD1, MAB21L4, FAM124B, UGT1A9, FAM117B, ANO7, FZD7, CD28, NDUFB3, BARD1, SERPINE2, TMBIM1, ANKZF1, TMEM198, CRYGD, CPO, SPHKAP, SH3BP4, SGPP2, CDK15, WNT6, PRLH, PDE6D, CFAP65, GPBAR1, SLC19A3, SLC23A3, GMPPA, NOP58, RPE, UGT1A7, DYTN, ZFAND2B, COL4A3, KLF7, PECR, GIGYF2, NRP2, FARSB, FASTKD2, NMUR1, PIKFYVE, CATIP, CNOT9, FBXO36, SP100, SAG, NBEAL1, WDFY1, WNT10A, AQP12B, CFLAR, CDK5R2, CRYGB, ABCB6, NEU4, ALPG, RETREG2, PSMD1, ATG4B, HJURP, ITM2C, GBX2, GLB1L, UNC80, SLC11A1, NDUFA10, PRKAG3, TTLL4

Column: 12885_2016_2899_MOESM14_ESM.xlsx-PCF_Amp_Del-Unnamed_185
Genes (24): GAL3ST2, GPC1, OR6B3, PDCD1, GPR35, ING5, COPS9, AGXT, KIF1A, HDAC4, ANKMY1, DTYMK, RNPEPL1, NDUFA10, D2HGDH, CAPN10, AQP12B, AQP12A, OR6B2, NEU4, MAB21L4, OTOS, DUSP28, ATG4B

Column: 12885_2016_2899_MOESM14_ESM.xlsx-PCF_Amp_Del-Unnamed_186
Genes (12): LRRN1, CHL1, SUMF1, CNTN4, SETMAR, ITPR1, IL5RA, TRNT1, CNTN6, BHLHE40, CRBN, ARL8B

Column: 12885_2016_2899_MOESM14_ESM.xlsx-PCF_Amp_Del-Unnamed_187; 12885_2016_2899_MOESM14_ESM.xlsx-CBS_Amp_Del-Unnamed_186
Genes (23): GPD1L, UBE2E2, CMC1, UBE2E1, SLC4A7, STT3B, AZI2, NKIRAS1, EOMES, GADL1, THRB, TOP2B, RBMS3, ZCWPW2, OSBPL10, RARB, RPL15, OXSM, LRRC3B, NGLY1, NR1D2, TGFBR2, NEK10

Column: 12885_2016_2899_MOESM14_ESM.xlsx-PCF_Amp_Del-Unnamed_190
Genes (46): PSMD6, SHQ1, GPR27, UBA3, C3orf38, ARL6IP5, THOC7, FRMD4B, CADPS, EIF4E3, ROBO1, CADM2, CGGBP1, SUCLG2, FEZF2, CEP15, SLC25A26, PPP4R2, PDZRN3, VGLL3, MAGI1, PROK2, TAFA4, PRICKLE2, LMOD3, KBTBD8, FOXP1, CNTN3, HTR1F, PROS1, POU1F1, MITF, GXYLT2, ATXN7, TAFA1, SYNPR, LRIG1, EPHA3, ADAMTS9, TMF1, ZNF654, RYBP, GBE1, CHMP2B, ROBO2, EOGT

Column: 12885_2016_2899_MOESM14_ESM.xlsx-PCF_Amp_Del-Unnamed_191
Genes (46): SYNPR, GPR27, PROK2, ADAMTS9, THOC7, TMF1, MITF, FOXP1, SUCLG2, EIF4E3, ARL6IP5, TAFA1, KBTBD8, ATXN7, FEZF2, SLC25A26, CGGBP1, EOGT, ZNF654, TAFA4, FHIT, HTR1F, GBE1, PPP4R2, SHQ1, PDZRN3, ROBO2, MAGI1, FRMD4B, GXYLT2, CADPS, PRICKLE2, POU1F1, RYBP, UBA3, CEP15, ROBO1, LRIG1, C3orf38, PSMD6, EPHA3, CNTN3, CHMP2B, CADM2, LMOD3, VGLL3

Column: 12885_2016_2899_MOESM14_ESM.xlsx-PCF_Amp_Del-Unnamed_193
Genes (15): STX19, NSUN3, DHFR2, C3orf38, CHMP2B, ZNF654, ARL13B, CGGBP1, HTR1F, POU1F1, EPHA3, CADM2, GBE1, PROS1, VGLL3

Column: 12885_2016_2899_MOESM14_ESM.xlsx-PCF_Amp_Del-Unnamed_194; 12885_2016_2899_MOESM14_ESM.xlsx-CBS_Amp_Del-Unnamed_191
Genes (9): BCHE, PDCD10, SERPINI2, WDR49, GOLIM4, ZBBX, SLITRK3, SI, SERPINI1

Column: 12885_2016_2899_MOESM14_ESM.xlsx-PCF_Amp_Del-Unnamed_195
Genes (5): ZNF141, PIGG, ZNF718, ZNF721, ZNF595

Column: 12885_2016_2899_MOESM14_ESM.xlsx-PCF_Amp_Del-Unnamed_196
Genes (120): FGFBP1, TBC1D19, ACOX3, WDR1, ARAP2, TMEM128, FGFBP2, SLC2A9, FBXL5, BST1, PDS5A, DHX15, OTOP1, CYTL1, MRFAP1L1, MAN2B2, ZBTB49, SORCS2, STIM2, CCKAR, RPL9, NSUN7, QDPR, PACRGL, MRFAP1, UGDH, PGCKA1, PI4K2B, SLIT2, EVC, S100P, TLR6, FAM114A1, CPEB2, RFC1, KLB, NSG1, N4BP2, RAB28, JAKMIP1, NKX3-2, USP17L2, GRPEL1, DRD5, CD38, CCDC149, SEPSECS, TBC1D1, TBC1D14, UCHL1, SMIM14, PPP2R2C, SOD3, DEFB131A, LRPAP1, PSAPL1, PPARGC1A, SLC34A2, CHRNA9, DCAF16, SH3TC1, CPZ, NCAPG, TLR10, RBM47, TMEM156, ADGRA3, CLNK, CLRN2, TLR1, EVC2, STX18, LDB2, HGFAC, CRMP1, KLF3, CFAP184, WFS1, PHOX2B, HTRA3, C1QTNF7, AFAP1, RBPJ, STK32B, HS3ST1, GBA3, PTTG2, TAPT1, BLOC1S4, ZCCHC4, KLHL5, GPR78, CC2D2A, MED28, ZNF518B, RHOH, KIAA0232, LIMCH1, PCDH7, LAP3, PGM2, LYAR, KCNIP4, BOD1L1, TRMT44, LGI2, RELL1, UBE2K, LCORL, WDR19, DOK7, LIAS, MSX1, RGS12, ANAPC4, APBB2, ADRA2C, HTT, PROM1, ABLIM2

Column: 12885_2016_2899_MOESM14_ESM.xlsx-PCF_Amp_Del-Unnamed_199
Genes (5): GABRG1, GABRB1, COX7B2, GABRA4, GABRA2

Column: 12885_2016_2899_MOESM14_ESM.xlsx-PCF_Amp_Del-Unnamed_201
Genes (5): TMPRSS11E, UGT2B10, UGT2B17, UGT2B15, UGT2A3

Column: 12885_2016_2899_MOESM14_ESM.xlsx-PCF_Amp_Del-Unnamed_202
Genes (668): EXOSC9, LRPAP1, N4BP2, ALB, CYP4V2, SPATA18, ANAPC4, TMEM156, PGM2, PPM1K, ALPK1, SH3BP2, QDPR, RNF212, HOPX, BDH2, RELL1, AIMP1, MYL5, FRG2, RASSF6, UGT2B28, CLOCK, TMPRSS11F, GLRB, IRF2, PF4, LIMCH1, EIF4E, EDNRA, ADH5, TBC1D1, SLC10A4, F11, DCHS2, ADH1C, EREG, HS3ST1, ANXA10, FBXW7, CNOT6L, DDX60L, MMRN1, PPP2R2C, GNPDA2, SCRG1, SCFD2, SPARCL1, LEF1, POLN, SLC75A1, HMGB2, NEK1, TDO2, SEPSECS, ETFDH, CXCL10, ELOVL6, SHROOM3, SLC30A9, DDIT4L, UGT2A1, TET2, ACSL1, PDCL2, TXK, CEP44, SULT1E1, CAMK2D, CSN2, H2AZ1, SLC9B1, BMPR1B, SGMS2, SLC25A4, DMP1, ZNF718, DDX60, TMEM144, PCDH18, GRK4, RXFP1, PRSS48, CYP2U1, KLKB1, FGA, PLRG1, TMEM184C, IBSP, TMPRSS11E, STATH, IL15, MARCHF1, SLC4A4, ANTXR2, HERC3, MAPK10, ZBTB49, GRSF1, BTC, HGFAC, GALNT17, NEIL3, GASK1B, TLR3, PRIMPOL, FAM114A1, LRBA, DCAF4L1, FAM149A, FDCSP, DOK7, TIFA, TRIM2, STPG2, CCDC110, AMBN, SLC26A1, CLNK, PDLIM5, CRMP1, FGF5, CPLX1, FAM53A, NPY5R, ZNF827, CLGN, NUDT6, UFSP2, CCNG2, EPHA5, SEC24B, MXD4, COQ2, CFI, SPCS3, SMAD1, CORIN, NDST3, TBC1D19, GRPEL1, SORCS2, USO1, REST, ARFIP1, C1QTNF7, MND1, COL25A1, PAQR3, PDGFRA, COX18, HSD17B13, UBE2K, DRD5, ANXA3, USP46, AFAP1, MANBA, PDGFC, DCAF16, YIPF7, MSMO1, CISD2, FRAS1, CASP3, RPS3A, MOB1B, ADAM29, THAP9, KIAA0232, WDFY3, UBA6, INTU, STK32B, NOP14, UGT2B15, MCUB, PKD2, TRAM1L1, ODAM, PRDM8, SYT16, SPOCK3, STIM2, SLIT2, HSPA4L, ARHGAP10, ANK2, MEPE, NUP54, PHOX2B, EXOC1, TIGD4, FSTL5, ARHGAP24, KLHL2, LARP7, SCD5, FRYL, KDR, ABRAXAS1, ENPP6, MRPL1, CCNA2, SNCA, GAB1, JCHAIN, SH3D19, SLBP, RRH, ARAP2, BLTP1, CLDN22, IGFBP7, RPL34, HAND2, RASGEF1B, TRMT44, AFG2A, MTTP, AFF1, GABRB1, ENPEP, CDKN2AIP, ART3, TLR2, CLRN2, JAKMIP1, KCNIP4, SMIM43, ANKRD37, SETD7, MRFAP1, ARSJ, G3BP2, PALLD, SRP72, TMEM175, YTHDC1, TLR6, GATB, BEND4, LYAR, NIPAL1, RNF150, C4orf33, ENAM, NSG1, AFM, PITX2, GLRA3, ODAPH, ENOPH1, ZNF721, DAPP1, RBM46, ELMOD2, EVC2, TMPRSS11A, HADH, KLB, MAML3, NUDT9, C4orf17, PRSS12, GUCY1A1, SMR3A, NDNF, SCOC, CXCL5, CNGA1, USP53, NAP1L5, PLA2G12A, MED28, PPP3CA, CXCL13, HNRNPD, ABCG2, TMPRSS11D, AADAT, TMEM165, DCTD, ACOX3, TTC29, AMTN, NDST4, SLC49A3, UNC5C, CEP135, UGT2B17, RNF175, ADH1A, DCLK2, TNIP3, FRG1, MRFAP1L1, TECRL, PCDH10, LSM6, SCLT1, STOX2, STAP1, NCAPG, NOCT, UGDH, GNRHR, UGT2B11, TRIM61, BBS12, BST1, KLHL8, SMIM14, TMEM154, OCIAD1, SPON2, FAM13A, ANKRD17, TNIP2, TACC3, NSUN7, FABP2, CYTL1, UCP1, LARP1B, OTOP1, PARM1, GAR1, ELF2, RAB28, ADH4, ZNF518B, CSN1S1, DKK2, MGARP, PLK4, CHRNA9, ABHD18, COX7B2, SLC34A2, HHIP, SORBS2, RAB33B, HPSE, QRFPR, PPID, CTBP1, ZCCHC4, MAD2L1, KLF3, TMEM129, PDE6B, PIGG, PGRMC2, HTN3, ATP8A1, ASPNAT, AREG, GSTCD, GSX2, LDB2, GBA3, PLAC8, CCNI, CXCL11, GUF1, JADE1, PABPC4L, HSD17B11, PDS5A, SFRP2, PACRGL, FGFBP1, TACR3, GYPA, RAPGEF2, CXCL9, TRIML1, DHX15, RBPJ, HERC5, MFSD8, TIGD2, TRAPPC11, CENPE, DNAJB14, GPM6A, FGG, ADAD1, GPR78, SOWAHB, BBS7, TLR10, NDUFC1, EPGN, LRAT, DUX4, UVSSA, KLHL5, CDS1, ZFP42, CRACD, TRIM60, PRKG2, CENPU, CXCL1, CENPC, UGT2B4, BMP3, INPP4B, ZNF141, TRPC3, EVC, TRIM75, SLAIN2, UGT2B7, CXCL8, HPF1, ASIC5, AGA, LAMTOR3, LIN54, MUC7, NPY1R, STX18, PDE5A, ANAPC10, TMEM192, MTNR1A, NPNT, INTS12, UGT2A3, ATOH1, TMEM131L, ZGRF1, GUCY1B1, HAUS3, TAPT1, RCHY1, UBE2D3, PGCKA1, MAN2B2, GABRA4, DSPP, IL2, BLOC1S4, GAK, FBXO8, IDUA, MMAA, LETM1, PCGF3, FGB, SRD5A3, WDR1, AFP, CXXC4, OPRPN, LAP3, SGCB, PTTG2, MTHFD2L, COMMD8, RHOH, NFXL1, GK2, FIP1L1, AP1AR, CHIC2, GABRA2, SLC39A8, ASB5, POLR2B, RNF4, CLCN3, MSX1, DCUN1D4, PRR27, CCDC149, PI4K2B, PDHA2, GRID2, NOAZFP, TLL1, FAT4, BMP2K, SMARCAD1, LRP2BP, APBB2, S100P, TKTL2, USP38, ADGRA3, NPFFR2, SPRY1, SH3RF1, CTSO, POU4F2, LCORL, PDLIM3, TMPRSS11B, COPS4, SOD3, CPE, UGT8, MYOZ2, HTN1, PAICS, CBR4, NAF1, PRDM5, ING2, MFAP3L, ZAR1, NKX6-1, SLC10A6, TSPAN5, OCIAD2, CDKL2, RASL11B, SEC24D, ZNF595, SDAD1, ADH1B, CXCL3, SYNPO2, FNIP2, UGT2A2, GABRG1, PROM1, MAB21L2, GRIA2, WDR19, DEFB131A, NEUROG2, TBC1D9, FAM241A, ADRA2C, EMCN, ANXA5, TBC1D14, CC2D2A, CPZ, GPRIN3, METAP1, NR3C2, WDR17, RFC1, NAA15, SH3TC1, SULT1B1, CXCL2, GALNT7, SLC9B2, LRIT3, SLC7A11, OSTC, OTUD4, CPEB2, WWC2, HELQ, CFAP97, KCTD8, UTP3, CSN3, WFS1, PF4V1, SPATA4, PPEF2, SLC25A31, SLC2A9, ANKRD50, ADGRL3, FGFBP2, ATP5ME, TMEM33, THAP6, CASP6, USP17L2, UGT2B10, DGKQ, PPBP, ADD1, PPA2, CFAP299, SMR3B, SCARB2, TRIML2, RGS12, RAP1GDS1, KIT, HNRNPDL, LNX1, TLR1, IL21, FBXL5, NOA1, CXCL6, HPGD, TEC, NFKB1, FGFRL1, NKX3-2, PPARGC1A, RBM47, GYPE, RWDD4, DCK, MAEA, HTT, NELFA, ADH7, ADAMTS3, GC, NMU, TMEM128, NPY2R, SLC10A7, C4orf36, HTRA3, LIAS, HERC6, EGF, GYPB, ARL9, RPL9, CD38, STBD1, PAPSS1, NAA11, ATP10D, AASDH, MAP9, NAAA, CFAP184, MRPS18C, ABCE1, FAM193A, RUFY3, ABLIM2, SPP1, PPAT, CCKAR, CABS1, TRMT10A, NSD2, ETNPPL, SAP30, PCDH7, SEC31A, MGST2, VEGFC, LGI2, FGF2, ZFYVE28, BOD1L1, ADH6, BANK1, FGFR3, PIGY, PSAPL1, SNX25, FHDC1, HELT, SMARCA5, PTPN13, SPINK2, UCHL1

Column: 12885_2016_2899_MOESM14_ESM.xlsx-PCF_Amp_Del-Unnamed_203
Genes (106): ENOPH1, MRPS18C, DMP1, ADH1A, NAP1L5, STPG2, HPSE, PPA2, ADH5, SCD5, TIGD2, PLAC8, TRMT10A, ADH1C, FAM13A, MMRN1, LEF1, NFKB1, ATOH1, SMARCAD1, CISD2, SGMS2, MANBA, SLC10A6, COPS4, GSTCD, HERC5, HNRNPD, UNC5C, GRID2, SNCA, HERC3, C4orf17, COL25A1, ADH7, PKD2, WDFY3, SPARCL1, AFF1, IBSP, HERC6, CYP2U1, CDS1, PPP3CA, AIMP1, INTS12, ADH1B, RAP1GDS1, COQ2, LAMTOR3, PDHA2, NPNT, DSPP, SPP1, DKK2, TACR3, PIGY, UBE2D3, SLC9B1, HNRNPDL, BANK1, NUDT9, PTPN13, RPL34, ABCG2, HELQ, HSD17B11, ARHGAP24, PAPSS1, CENPE, LIN54, OSTC, METAP1, THAP9, MAPK10, PRKG2, NKX6-1, DNAJB14, EIF4E, ADH4, EMCN, HSD17B13, PPM1K, SEC31A, DDIT4L, ETNPPL, BMP3, KLHL8, MTTP, GPRIN3, RASGEF1B, ABRAXAS1, C4orf36, MEPE, TSPAN5, SLC9B2, ADH6, BMPR1B, TET2, SLC39A8, CXXC4, BDH2, PDLIM5, HADH, DAPP1, H2AZ1

Column: 12885_2016_2899_MOESM14_ESM.xlsx-PCF_Amp_Del-Unnamed_205
Genes (100): PRDM5, BBS12, FGF2, DDIT4L, EGF, ADH4, NDST3, COL25A1, IL21, LRIT3, MCUB, SLC9B1, LAMTOR3, INTS12, DAPP1, BBS7, CENPE, SYNPO2, TRPC3, ARSJ, GAR1, ANXA5, ADH7, TRAM1L1, C4orf17, FAM241A, CFI, NUDT6, MYOZ2, METAP1, EXOSC9, SEC24D, RPL34, CAMK2D, TET2, SEC24B, IL2, USP53, MANBA, PPA2, RRH, TACR3, BLTP1, ADH1C, TNIP3, GSTCD, BANK1, H2AZ1, CXXC4, LARP7, HADH, ETNPPL, SLC9B2, BDH2, DKK2, SLC39A8, FABP2, ENPEP, CISD2, PRSS12, TRMT10A, AIMP1, MAD2L1, SGMS2, PAPSS1, ZGRF1, PPP3CA, CCNA2, ELOVL6, QRFPR, ALPK1, AFG2A, SPRY1, NFKB1, OSTC, ANK2, NDST4, NPNT, UBE2D3, CYP2U1, ADH5, AP1AR, ADH1B, UGT8, NEUROG2, ADH6, EMCN, CASP6, LEF1, ADH1A, PDE5A, NDNF, TIFA, EIF4E, SMIM43, PLA2G12A, DNAJB14, PITX2, ADAD1, MTTP

Column: 12885_2016_2899_MOESM14_ESM.xlsx-PCF_Amp_Del-Unnamed_208
Genes (70): CLDN22, SORBS2, UFSP2, TRAPPC11, VEGFC, DCTD, DDX60L, TLR3, ZFP42, STOX2, TRIML2, IRF2, NEIL3, MTNR1A, HMGB2, CDKN2AIP, CEP44, HPGD, SPCS3, TLL1, FBXO8, DDX60, CLCN3, AGA, GLRA3, CPE, CFAP97, GALNT7, SPATA4, FRG2, PRIMPOL, ANXA10, NEK1, WWC2, CASP3, CYP4V2, RWDD4, ING2, HPF1, CBR4, ASB5, FRG1, TRIML1, F11, ACSL1, PALLD, FAM149A, ADAM29, ANKRD37, CCDC110, ENPP6, HELT, AADAT, SH3RF1, GALNT17, MFAP3L, CENPU, LRP2BP, SCRG1, SNX25, SLC25A4, GPM6A, PDLIM3, HAND2, KLKB1, SPOCK3, WDR17, MSMO1, DUX4, SAP30

Column: 12885_2016_2899_MOESM14_ESM.xlsx-PCF_Amp_Del-Unnamed_210
Genes (135): CRHBP, BHMT, NDUFAF2, SETD9, PPWD1, HTR1A, ENC1, ERCC8, HEXB, GZMA, TNPO1, PDE8B, RNF180, FOXD1, SERF1A, SCAMP1, POLK, IL6ST, NLN, CWC27, TENT2, ARL15, DHFR, JMY, CENPK, IQGAP2, ZBED3, F2R, AGGF1, MIER3, THBS4, SERINC5, ANKRD34B, HCN1, MCCC2, DMGDH, KIF2A, RASGRF2, SPZ1, ISL1, SLC30A5, PTCD2, SREK1, CKMT2, GFM2, MSH3, GPBP1, CD180, OTP, MARVELD2, ITGA2, ERBIN, DDX4, MAP1B, S100Z, DHX29, GZMK, TMEM174, NAIP, PLPP1, WDR41, NDUFS4, CDK7, LHFPL2, FAM151B, TMEM171, AP3B1, CCNO, ADAMTS6, PELO, MOCS2, MTX3, ANKRA2, HOMER1, ITGA1, EMB, GAPT, CMYA5, F2RL2, CDC20B, PDE4D, MTREX, CARTPT, ZFYVE16, GTF2H2, KGD4, ESM1, SNX18, BHMT2, CERT1, F2RL1, BTF3, ANKRD55, POC5, ZNF366, SMN2, SLC38A9, SERF1B, DIMT1, PARP8, RAD17, SREK1IP1, DEPDC1B, IL31RA, SMN1, FCHO2, ARHGEF28, ELOVL7, MAP3K1, BDP1, RGS7BP, CENPH, PIK3R1, HSPB3, PLK2, UTP15, OCLN, CCNB1, HMGCR, FST, ARSB, MRPS30, TRIM23, NSA2, TBCA, MRPS27, IPO11, SGTB, CCDC125, TAF9, ACTBL2, MAST4, GCNT4, SV2C, RAB3C

Column: 12885_2016_2899_MOESM14_ESM.xlsx-PCF_Amp_Del-Unnamed_211
Genes (5): SGTB, PPWD1, TRIM23, CENPK, ADAMTS6

Column: 12885_2016_2899_MOESM14_ESM.xlsx-PCF_Amp_Del-Unnamed_212
Genes (201): CSNK1G3, EPB41L4A, IL5, DMXL1, SEMA6A, TNFAIP8, IL4, YTHDC2, CAMK4, STARD4, PAM, HEXB, SLCO4C1, PJA2, ARB2A, RASGRF2, IRF1, TMEM171, LNPEP, PCSK1, CERT1, GIN1, F2RL2, ADGRV1, CCNI2, ZNF366, MEGF10, SCAMP1, MRPS27, FTMT, TBCA, ATG10, RAD50, SRFBP1, HOMER1, EFNA5, LIX1, ARSK, IL3, MACIR, F2RL1, APC, TSLP, DTWD2, TMED7, FOXD1, TRIM36, GLRX, NUDT12, CSF2, PPIP5K2, POC5, REEP5, RGMB, EDIL3, RASA1, SHROOM1, RHOBTB3, UTP15, ENC1, KCNN2, NSA2, F2R, RFESD, NR2F1, XRCC4, LOX, PGGT1B, SOWAHA, LEAP2, SLCO6A1, ADAMTS19, HSPA4, ZNF608, SPATA9, TICAM2, ZCCHC9, KIF3A, MEF2C, FNIP1, CARTPT, HMGCR, ST8SIA4, DHFR, PRRC1, ACOT12, NREP, CETN3, TMEM174, SNCAIP, ANKRA2, FAM151B, VCAN, SNX2, SPZ1, COX7C, AGGF1, GDF9, BHMT, MARCHF3, FEM1C, SLC22A4, ACSL6, FAM81B, ERAP2, PHAX, LMNB1, TSSK1B, UQCRQ, SLC12A2, CRHBP, BTF3, ARRDC3, AFF4, LYRM7, IQGAP2, S100Z, ISOC1, THBS4, CCDC112, PRR16, PPIC, SEPTIN8, PDLIM4, AP3B1, PTCD2, JMY, CMYA5, MCC, DCP2, LHFPL2, SV2C, ZFYVE16, IL13, ARSB, SERINC5, HINT1, ATG12, P4HA2, WDR41, TNPO1, CDO1, POLR3G, CHD1, ERAP1, KIAA0825, ZCCHC10, ZBED3, CCNH, GCNT4, SSBP2, CTXN3, HAPLN1, SRP19, HSD17B4, SKIC3, SNX24, POLK, FSTL4, MTX3, SLC25A46, MAN2A1, SLF1, RAPGEF6, FBXL17, RPS23, TMEM161B, COMMD10, ALDH7A1, ANKRD34B, TMEM167A, SLC27A6, GRAMD2B, POU5F2, FER, TENT2, CHSY3, BHMT2, ZNF474, GFM2, WDR36, CEP120, LYSMD3, CAST, DMGDH, ARHGEF28, ELL2, CKMT2, SLC22A5, RIOK2, FBN2, GPR150, CDC42SE2, PDE8B, MCTP1, FAM174A, AP3S1, OTP, FCHO2, MAP1B, MSH3

Column: 12885_2016_2899_MOESM14_ESM.xlsx-PCF_Amp_Del-Unnamed_213; 12885_2016_2899_MOESM14_ESM.xlsx-CBS_Amp_Del-Unnamed_209
Genes (20): ST8SIA4, FER, WDR36, PPIP5K2, EFNA5, STARD4, TSLP, GIN1, SLCO4C1, SLC25A46, NREP, FBXL17, PJA2, PAM, NUDT12, MAN2A1, SLCO6A1, MACIR, CAMK4, FAM174A

Column: 12885_2016_2899_MOESM14_ESM.xlsx-PCF_Amp_Del-Unnamed_214
Genes (8): SLC12A2, HINT1, ISOC1, ADAMTS19, CHSY3, SLC27A6, CTXN3, FBN2

Column: 12885_2016_2899_MOESM14_ESM.xlsx-PCF_Amp_Del-Unnamed_215
Genes (15): TIFAB, CATSPER3, SPOCK1, CXCL14, MACROH2A1, DCANP1, SMAD5, NEUROG1, PITX1, KLHL3, PCBD2, IL9, LECT2, TGFBI, TRPC7

Column: 12885_2016_2899_MOESM14_ESM.xlsx-PCF_Amp_Del-Unnamed_216
Genes (50): PANK3, UBLCP1, HMMR, PWWP2A, CYFIP2, ADAM19, SLIT3, TLX3, LCP2, GABRA1, ADRA1B, PTTG1, CCNG1, THG1L, SOX30, ITK, TENM2, C1QTNF2, SPDL1, FGF18, RANBP17, KCNIP1, GABRP, NIPAL4, GABRG2, EBF1, WWC1, GABRA6, HAVCR1, FABP6, LSM11, SLU7, RARS1, NPM1, HAVCR2, CCNJL, IL12B, GARIN3, ATP10B, GABRB2, MED7, DOCK2, MAT2B, FNDC9, CLINT1, RNF145, FOXI1, TTC1, NUDCD2, KCNMB1

Column: 12885_2016_2899_MOESM14_ESM.xlsx-PCF_Amp_Del-Unnamed_218
Genes (14): DEFB110, DEFB113, CENPQ, PKHD1, DEFB112, TFAP2B, MMUT, CRISP3, DEFB114, RHAG, TFAP2D, PGK2, CRISP2, CRISP1

Column: 12885_2016_2899_MOESM14_ESM.xlsx-PCF_Amp_Del-Unnamed_219
Genes (57): SMAP1, HMGN3, PHF3, TBX18, EEF1A1, ELOVL4, PHIP, TPBG, MRAP2, MYO6, OOEP, CYB5R4, HTR1B, BCKDHB, TENT5A, MTO1, CD109, COX7A2, IBTK, LGSN, PTP4A1, IMPG1, KHDRBS2, EYS, RIMS1, CDC50A, OGFRL1, KHDC1, COL12A1, SLC17A5, UBE3D, FILIP1, CEP162, ADGRB3, IRAK1BP1, RIPPLY2, FAM135A, SDHAF4, COL9A1, DOP1A, SH3BGRL2, PGM3, SENP6, ME1, RWDD2A, KHDC3L, TTK, COL19A1, B3GAT2, DDX43, SNAP91, LMBRD1, PRSS35, DPPA5, LCA5, CGAS, KCNQ5
